Paper: PMC12219336
Gene lists read by software from the paper's tables and supplementary files (Rummagene). Names were converted to human gene symbols, whatever the organism studied; row order is not kept.

Column: 41467_2025_60757_MOESM4_ESM.xlsx-Supplementary_Fig_3a-Unnamed_2
Genes (42): FANCA ATM AR NFE2L2 FGFR1 PTPN11 FGFR2 BRCA2 SMAD4 RET RAF1 BRCA1 ROS1 VHL ARID1A CTNNB1 KEAP1 APC CDK6 CDH1 NRAS FGFR3 CCNE1 CHEK2 NPM1 ESR1 JAK3 TERT PIK3CA MET JAK2 TSC1 KRAS EGFR CCND1 STK11 NF1 EZH2 PALB2 MTOR TP53 CDK12
